Paper: PMC11641527
Gene lists read by software from the paper's tables and supplementary files (Rummagene). Names were converted to human gene symbols, whatever the organism studied; row order is not kept.

Column: healthcare-12-02350.nxml-Table_2-Study_Code
Genes (19): FAU, HTR1E, PSMD1, RPS13, RPS15, RPS16, RPS17, RPS18, RPS19, RPS20, RPS21, RPS23, RPS24, RPS25, RPS26, RPS27, RPS28, RPS29, RPS5

Column: healthcare-12-02350.nxml-Table_3-Study_Code
Genes (13): FAU, RPS13, RPS15, RPS16, RPS17, RPS19, RPS20, RPS24, RPS25, RPS26, RPS27, RPS28, RPS29
